Paper: PMC12065863
Source: Rummagene, which extracts columns of genes from supplementary tables. Genes are given as human symbols even where the study used another organism, and not in the table's order.

Column: 41598_2025_96548_MOESM1_ESM.xlsx-Sheet1-Table_S1_List_of_differentially_expressed_genes_in_the_Liver_cancer_group_compared_to_the_Normal_group
Genes (1109): DIAPH3, CILP, LAMA3, BDH2, RBFOX1, PTTG1, SYCE3, CFAP20DC, DCDC1, LHX2, KPNA7, SULT1E1, LDLRAD1, PRKDC, LINGO1, FABP5, PAQR4, PLXDC1, MAP2, TRIM59, AASS, CCDC196, GLS2, BCHE, CRYBG2, WDR86, CDKN2C, MAD2L1, AP1M2, RIBC2, BPIFC, SPARCL1, DNMT1, PROM2, PKIA, TRPV1, KCNN2, CNDP1, QTGAL, HAO2, FGD1, PLEK2, APOF, SPECC1, PHF19, NTF3, HIGD1B, PLIN4, NUSAP1, KNL1, KIF11, DARS2, COL4A2, PZP, PCK1, RGCC, RFC3, GAREM2, JCAD, PGGHG, BMP4, NNMT, PRKAR2B, PCLAF, PPP1R1C, THY1, CHST11, LGALS9, NRCAM, HOXA13, GYS2, PMFBP1, FBXO43, NOS2, OTUD6B, SPATC1L, FLVCR1, FAT1, ADCY1, VCAN, GPC3, UBE2Q2, MNS1, TRPM8, BDKRB2, ACACB, SACK1F, DNMT3L, CNKSR1, HBA2, IGF2BP3, PVALB, PLPPR1, CAPN3, IFI6, ADRA1B, APOA5, SLC7A2, EMILIN2, CKAP2, SNCAIP, PRR11, KRT25, OLFM1, ESPNL, ACBD3, PF4, DSCC1, MT1E, KIF23, ITLN2, MSH2, TMEM121, E2F7, C9, AKR1B1, ZNF280C, SOWAHA, ST8SIA4, SMYD3, FLG, GCGR, MMP24, SUV39H2, GNG4, CCL18, IGF1, LOX, SOX4, EZH2, MAMDC4, GPM6A, DAPK2, FCN3, SEMA4F, CCBE1, CENPM, JAG2, SLC3A1, PAFAH1B3, G2E3, TPPP2, ZNF461, CLEC4G, TMOD2, FOXP2, PGC, APOA4, RIMBP3, AP3M2, DEFB128, SAA4, KRT23, PLCE1, ADCY7, CENPF, DNAJC6, ECT2, SLC1A3, RAP1GAP2, IL33R, DRC11, COA6, TTC13, TCN1, ADRA1A, SEZ6L2, DNAAF19, CCL8, MRPS23, VEGFA, LYPD1, SMPD3, TCIM, SMIM5, NAMPT, ANKRD55, SOX9, G6PD, DEPDC1, C1QTNF1, KIF18A, RXFP1, CCL23, SKA3, KIF4A, ZNF555, MROH8, MT1M, CCL20, RTKN2, TRIM45, GINS4, UBD, RSPO3, ARMH1, NSMCE2, SEMA5B, SRPX, CXCL12, CBX8, GPR162, DRC10, FITM1, CYP3A43, C4orf50, FOXM1, DTX1, CDA, OTUD6A, GNG13, LDHD, HHIP, CDHR2, DEFB132, PTGIS, SYCE1, LGALS12, NUP93, KCND3, ACAD11, IL20RB, TNFRSF4, CDCA2, BORA, INS-IGF2, CENPI, CENPH, CSRNP1, KBTBD11, FBXO15, MFSD2A, PBLD, HMMR, RNFT2, SPIN4, ESM1, CDCA8, ADTRP, CENPL, SLC22A7, CYP2A13, PALM3, RAD54L, POU2AF3, LGI4, CCDC170, RASGEF1B, H1-5, GPR34, SSUH2, PRIM2, DIO3, SEC14L4, EFHD1, IL13RA2, CDC73, ST6GALNAC1, PKP3, MKRN3, MACIR, AQP7, TOP2A, CCNB1, KLK11, NR2E3, AUNIP, CD86, EHD3, CYP26A1, TMEM64, TARBP1, SERPINI1, CHST2, IGSF9, BCO2, GTSE1, OXTR, VCAM1, COL9A3, SGO2, EXPH5, ISX, PCDHB2, PRSS8, CENPA, PRKD1, KRTCAP3, EYA2, NXT2, SPDL1, TIMD4, FAT3, GJA1, EDA, CCDC144A, ORC1, VEGFD, ABAT, SLC39A5, TTF2, HEY1, ALDH3A1, FREM2, SATB2, GLYAT, COLEC10, RTL9, SPC24, MTHFD2L, SHC3, CHRNA4, FZD6, GJC1, ZNF57, IGFBP4, CLDN10, EBF3, ATOH7, C5orf34, RFESD, NXPH4, BLVRA, ANLN, IGFALS, DUSP18, DLG2, AKR1B15, CHAF1B, MPPED2, TFF2, HBD, TPX2, DNM3, CSPG4, CDH11, DBNDD1, GPR19, TP53BP2, B3GNT5, NIPAL2, UBE2S, CENPW, CKS2, HAPLN4, PCNX4, CYS1, ZNF703, EXO1, RAB26, DKK3, E2F2, MCM2, LGI1, TAC3, MYCN, PRSS53, SPC25, CENPK, FHIT, SKAP1, NDC80, GGPS1, NIPSNAP2, MYOM2, SLC22A1, ANXA2R, LRRC19, UHRF1, TMEM266, STIP1, SLC5A1, KIF14, GGTLC1, CERS1, GHR, PDZK1IP1, LYVE1, ESCO2, PITPNM3, GPD1, PAIP2B, COL15A1, TMEM267, LOXL2, ACADL, TK1, MOGAT1, RHOBTB1, PLP1, PRR5L, PRRG3, EDIL3, BUB1, MCM4, LMNB2, USP43, GNAZ, TRAIP, SLC30A6, RNASE7, CAMK2B, OR6Y1, CYP4A22, STEAP3, LPCAT2, GLUL, H2AC13, TYMS, MT1A, SLC6A13, FAM9B, E2F8, RAP2A, CD177, TMEM68, BCAT1, SYT9, TSEN15, PSPH, PBK, TRPV4, C11orf21, SEMA3G, HSD17B13, SIX4, H3C12, GCKR, PACC1, CELSR3, PLGLB1, FITM2, ACOT6, S100A12, PPM1K, NCKAP5, GMNN, SEMA7A, B3GAT1, SLC45A4, ATP10A, HAND2, SIPA1L3, ZNF416, HSD17B14, SLC4A7, CDT1, C2orf76, PIF1, FYB2, STC2, NOL4, ANXA10, RRP15, SLC7A1, H3C10, PLXNC1, LRAT, AMPD3, NAV3, STARD5, TRIL, PGGT1B, NPNT, TREM2, P2RY8, MND1, MELK, FPR1, DACH1, IL3RA, ZBTB41, CD109, HGFAC, MCM6, SGO1, FANCD2, TUBB3, ZNF382, GDF2, PRR22, ELFN2, AGXT2, SLITRK3, MTHFD1L, ADGRG7, RDH16, ACSM5, FEZ1, ZNF530, TLR7, HOXD9, KITLG, SLC16A5, MAPT, ADCY10, CFTR, GASK1A, FAM229B, PPP1R1A, C7, PODXL, GINS1, ZKSCAN3, CHML, COLEC12, AVPR1A, MDK, SLC25A47, NPY1R, RASL12, ALDOC, ZCCHC7, SLC28A1, CCDC177, SLC22A15, RRM2, RBP7, TDRD6, ZNF683, FRS3, ACVR1C, CD58, GADD45G, TES, IL18R1, MGAT3, HOXA3, RUMY1, REP15, PRAMEF15, PPBP, STAB2, CTHRC1, NGFR, MDN1, PHYHIPL, PRC1, C8A, PLVAP, STAB1, RIPOR3, TTK, XPOT, APLN, IL1RAP, ADAMTSL2, SBK1, NETO2, DIO2, ADAMTS13, CD40LG, CBFA2T3, ITLN1, RAD51AP1, CXCL2, NPC1L1, PEA15, SLC7A11, CYP2E1, CYP4A11, PI15, ATOH8, NUMB, ARMC9, TMEM38B, NIPAL1, TAF1L, P3H2, MFAP3L, ALKAL2, FANCI, CCDC198, CKAP2L, ARFGEF3, FOS, RMI2, SLC26A2, MUC5AC, ANGPTL6, RACGAP1, IL17RC, CHAF1A, SULT6B1, ARG2, SLC25A40, MYB, PRKAA2, CDK1, LAMP5, NR0B2, LCAT, KDELR3, FCN2, AJUBA, CFAP74, RFPL1, TMEM132A, SFRP1, ENAH, FCGR2B, SPEN, COL4A1, PLK4, BMPER, CSF3R, CENPE, SLFN12, HELLS, DCK, PRAM1, RHNO1, CPD, CEP41, FOXC1, CENPP, CECR2, SLC45A3, KCNJ2, ALDH8A1, MECOM, LCE2D, TDRKH, BLK, PDGFRL, NOX4, NANOS1, MCTP1, EGFL6, NOXO1, CXCL9, NAT2, ETV4, TRIP13, GSTZ1, CDKN3, DAGLA, RNF2, NEU4, PHGDH, LZTS1, CMYA5, CSRNP3, TGM3, SLC25A37, IDO2, GJB3, GLYATL1, MORN4, CRIPTO, GORAB, UROC1, FRMD3, RIC3, ANK3, TCF23, IGF2BP1, F13A1, CCNB2, ASPG, SIX1, TCF19, F9, SLC39A10, FEN1, GLP2R, CDH13, COL1A1, SUCO, SULT1C2, MT1G, FABP4, SAPCD2, FAM169A, NCAM2, PLIN5, GREB1, TEDC2, ZGPAT, GPSM2, TBX15, OSTM1, H2AC16, KRT86, HMGA1, MT2A, CEP55, UBE2T, TMEM82, APAF1, CYP2C19, ATAD5, ACADS, BMP10, KIT, PROZ, UNC13D, PNPLA7, CNTFR, KCNJ16, C18orf32, FAM151A, PARPBP, ADSS1, MARCO, MANF, CXCL11, SPOCK1, KCNE5, ANO2, DCN, KIFC1, E2F1, DYNLT5, OIP5, PFN3, ZNF334, CAPRIN1, NUDT1, IGLON5, THBS4, MCM10, SPTBN2, SRPK2, CCL25, NT5DC2, SCN5A, RAB3B, MESP2, ADH1B, CNTN3, MT1H, MCAM, ASXL3, C1orf198, MYL11, FOXS1, PTTG2, FBXO32, MUC13, IQGAP3, TICRR, SORCS2, KIF24, DSCAML1, DPF3, MAP2K1, UBE2C, MFAP4, THRSP, LAMP3, MYT1, ASPM, MBL2, CLTRN, IFI27, ZNF541, AURKB, CD34, BIRC5, INMT, GNMT, KIF20A, SKA1, TFPI2, VIPR1, CHST4, NFE2, PIGC, NXF3, METTL18, ROBO1, TENM1, SWAP70, PLP2, CBX2, ITGA6, PRRX1, IGF2, LDB1, DIRAS3, BTN2A2, HGF, FRMD4A, TEX19, RND2, WIPF3, CRHBP, PDSS1, PABPC4L, EID2B, RETREG1, COMP, IGDCC3, UPB1, DOK6, GRAMD1C, CYP11B1, MROH2A, SLCO4C1, MKI67, GOLM1, SERPINE1, SAMD5, APOBEC3B, ENPP2, ABO, EDA2R, CTNNA3, HRCT1, LHX6, TP53I3, VWF, HOXD8, KANK4, SHBG, MOGAT2, PLIN1, RBM24, CAPZA3, SFT2D2, C18orf54, VNN1, MTHFD2, TRIM31, PCDH11X, GLDN, COX4I2, CWH43, WDHD1, CDH19, VASH2, FANCC, C12orf75, KCNMA1, ARHGEF26, ANKRD29, LPA, CACNA1H, VWCE, CXCL14, CHEK1, ALPL, SLC34A1, ULK4, SHCBP1, ARHGAP28, PTH1R, TRIM6, CDCA5, MUC1, MT1F, ARHGAP11B, CCNE2, PLA2G7, DNAJC12, FLYWCH2, KIF15, SLC17A9, CD5L, EPO, TERT, DNASE1L3, SLC6A2, NKAIN2, CCDC112, ATF5, DRC8, LMX1B, ZNF71, CCDC102B, CYP3A5, LY6E, SLC22A10, KIF19, BFSP1, FAM13A, SPATA6L, MYO15A, DTL, SOX6, MMP11, CDC7, DBH, CTSV, MAN1C1, MRAP2, APBA1, FAP, INPP5F, SFN, HSPB8, ST3GAL6, SCN9A, RAD51, BICDL2, MIS18BP1, HOXC4, MPPED1, IGSF21, HSPA2, EPB41, CAMLG, HJURP, NUF2, TMSB15A, TROAP, MT1B, CABYR, CYP1A2, FIGNL1, CYP39A1, XKR4, ACKR5, TTC39A, POU6F2, TMEM25, PRTFDC1, METTL6, GBA3, LRRC55, ARK2C, TYW2, MPP7, ERCC6L, OTX1, SLC6A9, ADRB1, NEK7, SH2D4B, OIT3, RNF24, CFP, OR51E1, TIFAB, PRAMEF5, CCL14, CPEB3, WDR72, SSR2, TESMIN, ENO3, DPT, MOSPD1, TAF1A, COCH, CSNK1A1L, ANGPT2, TLCD5, GPRIN1, BUB1B, CAP2, CENPU, PLAC8, KLKB1, PIK3C2G, SACK1D, ZNF669, MTUS2, FGF13, CBR3, MTFR2, SRD5A2, GNAO1, NEK2, CCDC34, ADRA2B, RNF152, CDCA4, B4GALNT1, TLCD1, MT-ND5, PDGFA, S100A8, RNF186, MID1, HAMP, SOCS2, GSTA4, POLQ, CCNA2, HPS3, ZWINT, TSLP, VRK1, PGM2L1, IGFBP3, CA8, STMN1, ZBTB9, SLC39A6, H3C15, LRRC1, CLEC1B, AFM, KIF2C, EXOC3L4, CYP7A1, HAPLN3, DHODH, FNDC4, SASS6, RNF113B, CYP2C8, CD163L1, GHRHR, COX6A2, PRG4, ACSL1, MUCL1, CDC25A, ID4, MT1X, TMEM74, ACSL4, CAPN12, MAGEB17, CD200, NXN, BDKRB1, FGF23, CYP2B6, PROK2, CDC20, SLC51B, CLEC4M, MRGPRF, ABCA8, TMEM125, KCNK5, ARHGEF4, DLGAP5, PHOSPHO2-KLHL23, CDC25C, DEPDC7, AURKA, PTK6, RBM3, C14orf180, KCNE1, SIGIRR, CCNO, UGT2A2, ZG16, DBF4, GREM2, CSAD, AGL, SORL1, LEF1, AADAT, FTCD, PCDH17, OXT, NEDD4L, PSORS1C1, H3C2, NR1I2, LIN9, HOGA1, LRP12, HKDC1, SLC13A5, PALM2AKAP2, SLC25A27, LPL, STAMBPL1, NHERF2, PAGE4, SMIM24, ORC6, RNF128, MUC5B, OR51V1, NPSA, CAPG, GINS2, RRS1, SQLE, EEF1A2, SLCO4A1, H3C7, MUCL3, ASPA, TTC36, GPNMB, CHRD, ENTPD8, RUMY4, EVPLL, OLFML2A, ZFP69B, TIAM1, ECM1, PHYHD1, RECQL4, LAMA4, EGR1, DEPDC1B, FGF14, BBOX1, CA12, ABRAXAS1, PXDNL, BLM, P4HA2, CDC45, DDIAS, RFPL2

Column: 41598_2025_96548_MOESM2_ESM.xlsx-Sheet1-Table_S2_List_of_differentially_expressed_genes_in_the_Liver_cancer_group_compared_to_the_Normal_group
Genes (538): TYMS, GPX2, ST3GAL6, CNTN3, LYVE1, ETFDH, SPP2, HSD11B1, CDC6, COX7B2, CA2, TMEM45A, MSH2, BEX2, STEAP3, EHF, TRPM8, ACADL, RACGAP1, SLC16A4, SQLE, EXPH5, CHML, SOX4, GNMT, GPR158, TRNP1, ASPM, LAMA3, ITGA6, CLEC4G, C7, PLCB1, SLC3A1, STMN1, CCL4, COL1A1, LY6E, VPS45, GAS2L3, C8A, PLA2G4C, CPED1, PZP, MT1G, N4BP2L1, SLC9D1, CYP2C8, GSPT2, S100P, FAM133A, HBB, IQGAP3, CYP3A4, PBK, EBF1, TBC1D16, SLC22A1, PPP1R1A, ITGA2, GBP2, CYP1A2, GSTZ1, DCN, OAT, COL15A1, CXCL12, PCOLCE, MTFR2, MRC1, ARHGEF3, CENPF, VNN1, STEAP4, CFP, MFSD2A, KRT23, CYP2C18, FETUB, HPD, CTHRC1, NTN4, APOA5, TRIP13, MOGAT2, ALDH8A1, UBE2T, NRCAM, C9, MAGEA6, ECM1, PDGFRA, GHR, SERPINE1, IGFBP3, ZWINT, CENPE, RNASEH2A, GINS1, SLC4A4, KMO, PRC1, MT1HL1, GMNN, COXFA4L3, OGDHL, BUB1B, TUBG1, CCNB1, GCH1, EDIL3, GRAMD1C, CDCA3, ASPG, SPP1, HS3ST3B1, MYO5A, NPW, TTK, CSAD, SMIM24, DLG5, UBE2C, LRRC1, FAM13A, CYP3A43, KNL1, LGSN, FTCD, SRPX, FOSB, MASP1, DKK1, PEG3, KLF4, PRIM1, ANXA2, SDS, CEP55, PDZK1IP1, DEPDC1B, PTGS2, ANGPTL6, NAV3, ZIC2, CYP2A7, KBTBD11, SSX1, GABARAPL1, GREM2, IGF2BP3, MCM5, UHRF1, SLC26A2, BCAT1, ADH1B, CYP2C19, CYP4F2, IGFALS, CAP2, BIRC5, ABCA8, CXCL11, SLC27A2, NAT2, KIF2C, BHMT, RNF157, CDHR2, CLGN, CNDP1, ANKRD37, NPY1R, SPATS2, KLHL29, PEG10, GK, EZH2, SLC13A5, PCK1, AKR1B10, CKS2, AKR1C3, SLC1A1, ACSM5, LGALS4, ASPA, ADH4, ADGRA3, LIPC, CENPU, GADD45B, KIF4A, CLEC1B, TDRKH, PRKAA2, ROBO1, NR1I2, TUBE1, SERPINA4, FASN, KCND3, CYP39A1, FOXP2, MBL2, DNASE1L3, COL4A2, GCKR, REG3A, RCL1, CDC7, CD14, MT1E, ITIH4, ABCB11, NCAPG, KAZN, KCNN2, C12orf75, C11orf96, TRIM71, PTPRD, CXCL2, PLIN1, PCLAF, LCN2, SOCS3, LCAT, AKR1D1, MT2A, SOCS2, CETP, PDK4, C1R, NDC80, TNFSF14, COL4A1, MT1H, SLC7A2, NUF2, WDR72, CKAP2, UBE2S, XK, LAMP3, TTC36, TRIM16, MARCO, PODXL, C8B, ERICH5, NR4A2, SACK1D, NFIL3, MAGEA1, HGFAC, MAP1B, HPGD, HSD17B2, GPT2, TCIM, MCM6, DNAJC12, DTNA, GLS2, RETREG1, CYP26A1, ALPL, DMGDH, PAGE4, DEPDC7, SLC27A5, IGF1, CTH, ANLN, NQO1, SLC17A2, TKT, FYB2, KDM8, CYP4V2, EPHX2, FAM110C, SPDL1, KLHL15, FIGNL1, HPR, MELK, MCM2, CNGA1, HAL, LIFR, AASS, AZGP1, ZNF605, RELN, SPINK1, PIK3C2G, CPS1, ECT2, HAMP, CXCL14, CYP8B1, ACSL4, MKI67, GCDH, RDH16, PLGLB2, MAP2, ZNF595, CD24, GPC3, TENM1, CD1D, SLC38A4, G6PC1, LAMC1, AADAT, OIT3, MCC, TRIM6, AURKA, CDKN3, NPC1L1, AQP3, CENPK, HMGB2, CCDC34, RRM2, ENO3, GLYAT, SLC7A11, PAIP2B, FOS, GRAMD4, CDC37L1, ATAD2, ADRA1A, TPX2, AGXT2, CFHR3, DLGAP5, DNAJC6, F11, TFPI2, CCN1, XDH, HMMR, MFSD6, PGLYRP2, MAT1A, EPDR1, ADGRG6, SRD5A2, RBM24, MT1X, RNF125, FCGR2B, SLCO1B3, BCHE, ADAMTSL3, SOX9, ENAH, GADD45G, IL1RAP, APOF, BICC1, APOBEC3B, PLVAP, CLTRN, S100A8, OIP5, PON3, JCHAIN, MT1M, PLSCR4, G6PD, MAD2L1, PSPH, PHLDA1, MAN1C1, CYP4A11, STK39, EPB41L4B, PBLD, PALM2AKAP2, ADH1A, TSLP, NEB, DHODH, SULT1E1, AVPR1A, IGF2BP2, GYS2, EGR2, ZG16, NAAA, CCNA2, CSRNP1, ELOVL7, DCDC2, PPARGC1A, EGR1, SGO2, KIF20A, SLC39A10, ANXA10, SULT1C2, TRAF5, LPA, ZGPAT, MCTP1, IYD, NCAPD2, HELLS, VIPR1, BBOX1, LOXL2, TP53I3, CLEC4M, AMDHD1, RSPO3, SAMD5, PLPPR1, FOXM1, SPIDR, TK1, PLXNC1, ADGRG7, NAMPT, TBX15, CYP2A6, ATF5, ANKRD29, PRG4, TOMM40L, PTTG1, MDK, CXCL10, ID1, TAT, MT1F, BUB1, COLEC10, THRSP, RAD51AP1, HKDC1, B3GNT5, AFM, SCD, CYP2B6, TNFRSF10D, LECT2, BCO2, PHGDH, CDKN2C, SLC10A1, SORT1, KIF14, CYP2E1, C6, IL1RN, FBP1, NUSAP1, SIK1, CCNE2, RFX5, ANO1, MNS1, HSPB1, PROZ, CDC20, SLITRK3, MCM8, FLVCR1, KIF11, STAB2, CDK1, SHBG, CIDEB, DEPDC1, GBA3, IDO2, STXBP6, CRP, GLMP, ADRB2, CYP2C9, RFC4, SLC1A2, RIPOR3, ACSM3, ASS1, FCN3, GAREM1, FABP5, CD109, BARD1, HOGA1, RND3, F9, RCAN1, CRHBP, E2F8, ACADSB, SLC25A47, CCNB2, LRG1, LEF1, TTC39A, CCL20, KLKB1, SLCO1B1, HAO2, CLRN3, C1RL, IL13RA2, NEK2, ADH1C, TDO2, SLC38A6, CFHR4, TOP2A, DTL, FXYD1, ACMSD, CD5L, ABCC4, PDGFA, PANK1, MICB, CENPW, PIR, IFI27, FAM3B, PLAC8, BRIP1, FGF13

Column: 41598_2025_96548_MOESM3_ESM.xlsx-Sheet1-Table_S3_List_of_differentially_expressed_genes_in_the_TRIM6_Knockout_group_compared_to_the_control_group
Genes (193): FAM167A, SLC1A3, MMP7, PTGS1, GPX2, CD70, ANXA8L1, PDE3A, ANXA10, TGM2, ADAM23, RGS2, TBC1D8, SLCO4A1, CXCL1, FES, CD74, GPRIN3, LUM, CPS1, CDH7, DPYSL5, NPAS2, CD22, FABP6, MCOLN3, NHERF2, IGFBP7, RAC2, AMIGO2, GATA2, VCAN, CST1, NTSR1, SIRPA, TENM3, SPOCD1, COXFA4L3, CSF2, PRICKLE1, SMOC1, GPR141, IGFN1, POF1B, SLC6A15, DBNDD2, MOB3B, PYCARD, LIMCH1, SLCO2B1, LGALS3BP, MAN1A1, LRMDA, OTUB2, COL4A6, RNF182, GALNT9, CD82, LHX8, CLVS1, MEGF6, PAK3, SLC16A7, MMP2, PHGDH, RPS4Y1, MYO15B, UGT1A7, TNFAIP6, WLS, FPR2, ITGBL1, DMBT1, PEG10, STMN3, CP, MUC5AC, NTRK3, NOTCH3, IGFL2, EFNB2, PLPPR3, DHRS9, GRIK2, ST6GAL2, TRHDE, EIF1AY, CFH, ANKRD1, GFRA1, KCNK1, C1QTNF1, LAMB3, FHDC1, SELENBP1, GPNMB, PKIB, JMJD1C, LIMA1, C5, STEAP1, MCAM, LAMC2, ADAM19, DIO2, SLC39A8, ADAMTSL1, CNTN1, MEST, FBXO32, PIERCE1, CEACAM6, SLAMF7, SLC2A12, TCIM, FPR1, SUSD5, SPINK6, EFEMP1, LPXN, GLIPR1, GALNT5, GOLT1A, IRX2, CNRIP1, RSPO3, EPHA7, IGDCC4, SPDEF, ZDBF2, AKR1C1, ANXA8, SORT1, BMP4, RARRES1, CYP4F11, BDKRB2, NIBAN1, PKDCC, COPZ2, MDK, ZNF185, VAMP8, RTN4RL2, ASB4, SAA1, LCN2, LY6K, COL6A1, AGR2, MTUS1, CYP1B1, CGB8, HBQ1, MILR1, AGMO, CLEC2B, PDK4, PAX2, CYRIA, INSL4, TBXAS1, RASSF10, PDE1C, FAM50B, GRAMD2B, CA8, NTS, G0S2, CD40, CPE, CREB5, ODAPH, ANKRD30B, EDIL3, DPYSL3, SCN1B, SOX2, RRAD, SEMA7A, SP9, THSD7A, TMEM171, ADRA1B, PCED1B, TSPAN13, RNF43, BMP1, COL11A1, AGTR1, GASK1B, FHL1, RIPPLY2
